Paper: PMC5393973
Source: Rummagene, which extracts columns of genes from supplementary tables. Genes are given as human symbols even where the study used another organism, and not in the table's order.

Column: onc2016379x8.doc-0-MCF-7
Caption: Click here for additional data file
Genes (15): BARD1 EPHA5 EPHA7 ERBB2 ERBB4 GATA3 H1-2 HGF IRS1 MAP3K13 NBN PIK3CA POLD1 RHOA ZFHX3

Column: onc2016379x8.doc-0-MR
Caption: Click here for additional data file
Genes (20): AMER1 BARD1 EPHA5 EPHA7 ERBB2 ERBB4 FANCA GATA3 H1-2 IRS1 MAP3K13 NBN NSD1 PHOX2B PIK3CA POLD1 PTPRD SF3B1 TBX3 ZFHX3
